Gene lists read by software from the paper's tables and supplementary files (Rummagene). Names were converted to human gene symbols, whatever the organism studied; row order is not kept.

Genes (8): SENP3, PIAS3, SAE1, SENP2, PIAS4, SENP1, SENP5, PIAS1
Column: SCI2020-8835714.nxml--Components
Caption: which indicates that SENP5 regulated the invasion of breast cancer by TGFβ-induced MMP9 [140] (**Table 2**)  SUMOylation in different kinds of cancersSUMO1, SUMO2/3SAE1SAE2Ubc9PIAS1PIAS3PIAS4SENP1SENP2SENP3SENP5

Paper: PMC7683158
